Paper: PMC4946349
Gene lists read by software from the paper's tables and supplementary files (Rummagene). Names were converted to human gene symbols, whatever the organism studied; row order is not kept.

Column: crt-2015-206.nxml--Class
Caption: survival (Fig. 2). SER from selective inhibition of these HDAC isotypes are summarized in **Table 1**  Enhancement of radiation lethality in SQ20B cells by selective inhibition of HDAC isotypesIHDAC3IIHDAC6HDAC7HDAC10IV
Genes (5): HDAC10 HDAC7 HDAC3 ST6GALNAC4 HDAC6
